Paper: PMC10796993
Source: Rummagene, which extracts columns of genes from supplementary tables. Genes are given as human symbols even where the study used another organism, and not in the table's order.

Column: Table_1.docx-0-Supplementary_Table_1_4
Genes (9): ANPEP, CD33, ENPP3, NCAM1, CSPG4, FCGR1A, KIT, CEACAM6, CD99

Column: Table_1.docx-0-Supplementary_Table_1_8
Genes (9): CD24, CD14, MME, CD9, CD19, TFRC, CD81, CD4, CD38
